Paper: PMC11962495
Source: Rummagene, which extracts columns of genes from supplementary tables. Genes are given as human symbols even where the study used another organism, and not in the table's order.

Column: pnas.2322762122.sapp.pdf-2-Parameter
Genes (5): KRT1, KRT3, KRT4, KRT5, KRT7
